Paper: PMC3713791
Source: Rummagene, which extracts columns of genes from supplementary tables. Genes are given as human symbols even where the study used another organism, and not in the table's order.

Column: v1.xml-Table_2-Unnamed_11
Genes (5): CDKN1A CEP85L NFIA SCN10A SCN5A
